Paper: PMC10092539
Gene lists read by software from the paper's tables and supplementary files (Rummagene). Names were converted to human gene symbols, whatever the organism studied; row order is not kept.

Column: EJHF-25-4-s001.docx-0-Gene
Caption: were male (p = 1.0). The sample matching is shown in online supplementary Figure **S1**  Appendix S1. Supporting information  Click here for additional data file
Genes (26): DNMT3A, JAK2, SRSF2, NOTCH1, IDH2, TP53, EZH2, CBL, CSF3R, WT1, KRAS, ETNK1, SETBP1, TET2, KIT, ASXL1, U2AF1, SF3B1, IDH1, NPM1, MYD88, NRAS, MPL, CALR, RUNX1, BRAF

Column: EJHF-25-4-s001.docx-1-Gene
Caption: were male (p = 1.0). The sample matching is shown in online supplementary Figure **S1**  Appendix S1. Supporting information  Click here for additional data file
Genes (10): NOTCH1, SRSF2, JAK2, DNMT3A, TP53, CSF3R, EZH2, ASXL1, TET2, CBL
